Paper: PMC10276379
Gene lists read by software from the paper's tables and supplementary files (Rummagene). Names were converted to human gene symbols, whatever the organism studied; row order is not kept.

Column: 12859_2023_5384_MOESM1_ESM.doc-0-Symbol
Caption: transcript volume per million (TPM) values in RNAseq transcriptome data, and R package limma [**1**]  Additional file 1. Supplementary tables for details about ERS-related genes and GSVA analysis results
Genes (375): ABL1 ADIPOQ AHCYL1 AKT1 ALB ALG1 AMFR ANK2 APOB APOE APP AQP11 ARL6IP1 ASPH ATF3 ATF4 ATF6 ATF6B ATL1 ATL3 ATM ATP13A1 ATP2A1 ATP2A2 ATP2A3 AUP1 BACE1 BAG6 BAK1 BAX BBC3 BCAP31 BCL2 BCL2L1 BDNF BECN1 BNIP1 BSCL2 CACNA1C CALM1 CALM2 CALM3 CALR CANT1 CANX CAPN3 CASP3 CASP4 CASP8 CASP9 CASQ1 CASQ2 CAT CAV1 CAV3 CCDC47 CCDC88B CCL2 CD4 CDKN1A CEBPB CFTR CHERP CISD2 CKAP4 CLN3 CLU COMP COMT COPA COPB1 CPT2 CREB3 CREB3L1 CREB3L2 CREB3L3 CRH CRHR1 CRP CXCL8 CYBA CYCS CYP2E1 DDIT3 DDOST DDRGK1 DDX3X DERL1 DERL2 DERL3 DHCR24 DMD DNAH8 DNAJB11 DNAJB9 DNAJC10 DNAJC3 DSP EDEM1 EDEM2 EDEM3 EGFR EIF2AK1 EIF2AK2 EIF2AK3 EIF2AK4 EIF2S1 EIF4G1 EMC1 EPM2A ERAP1 ERAP2 ERGIC2 ERGIC3 ERLEC1 ERLIN1 ERLIN2 ERMP1 ERN1 ERN2 ERO1A ERO1B ERP27 ERP29 ERP44 ESR1 ESYT1 ESYT2 FAF2 FKBP14 FKBP5 FKRP FOS FOXO1 FOXO3 FOXRED2 G3BP1 G3BP2 G6PC1 G6PD GBF1 GET3 GJA1 GJB2 GPR37 GSK3B GSR H6PD HERPUD1 HERPUD2 HLA-A HLA-B HMGCR HMOX1 HSD17B10 HSF1 HSP90AA1 HSP90B1 HSPA1A HSPA1B HSPA4 HSPA5 HSPA8 HSPA9 HSPB1 HTRA2 HYOU1 IER3IP1 IL1B IL6 INS INSIG1 INSIG2 ITPR1 JPH2 JSRP1 JUN KCNE1 KCNE2 KCNH2 KCNJ5 KCNQ1 KDELR1 KDELR2 KDELR3 KEAP1 LMAN1 LMAN2 LMNA LNPK LRRK2 MAN1B1 MANF MAP3K5 MAPK1 MAPK10 MAPK14 MAPK3 MAPK8 MAPK9 MAPKAPK2 MAPT MBTPS2 MIA2 MIA3 MOGS MPO MTOR MYOC NFE2L1 NFE2L2 NFKB1 NHLRC1 NLRP3 NOS2 NOS3 NOTCH3 NOX4 NQO1 NR3C1 ORAI1 OS9 OSBPL8 OXSR1 P4HB P4HTM PARK7 PARP1 PCSK9 PDCD6 PDIA2 PDIA3 PDIA4 PDIA6 PIEZO1 PINK1 PKP2 PLN POMC PON1 PPIB PPP1R15A PRDX4 PREB PRKAA1 PRKCD PRKN PRNP PSEN1 PSEN2 PTGS2 PTPN1 RAB10 RAB1A RAB1B RAB6A RCN2 RER1 RNF139 RNF185 RPN1 RPN2 RPS27A RRBP1 RSAD2 RTN1 RTN3 RTN4 RYR1 RYR2 RYR3 SAR1A SAR1B SCAP SCN5A SEC13 SEC16A SEC23A SEC23IP SEC24A SEC24B SEC24C SEC24D SEC31A SEC61A1 SEC61B SEC62 SEC63 SEL1L SELENOK SELENON SELENOS SERP1 SERP2 SERPINA1 SERPINH1 SESN2 SGK1 SHH SIGMAR1 SIL1 SIRT1 SLC2A1 SLC37A4 SLC6A4 SLC8A1 SLN SNCA SOAT1 SOD1 SOD2 SQSTM1 SREBF1 SREBF2 SRPRA STARD3 STIM1 STIM2 STING1 STIP1 STUB1 STX17 STX18 STX5 SURF4 SYVN1 TAP1 TAP2 TAPBP TARDBP TECRL TEX264 TFG TG TGFB1 TLR4 TMBIM6 TMED10 TMED2 TMED4 TMED9 TMEM208 TMEM33 TNF TNFRSF10B TOR1A TOR1AIP2 TOR1B TP53 TRAF2 TRAM1 TRDN TRIM13 TRIP11 TXN TXNDC12 TXNDC5 TXNIP UBC UBE2J1 UBQLN1 UFL1 UGGT1 UGGT2 VAPA VAPB VCP VEGFA VHL VIM VWF WFS1 XBP1 XDH YIPF5

Column: 12859_2023_5384_MOESM1_ESM.doc-1-ID
Genes (96): ABL1 AMFR ANK2 ARL6IP1 ASPH ATF6 ATP2A2 BAK1 BCAP31 BCL2 BCL2L1 CANT1 CAPN3 CASP9 CASQ2 CAT CAV3 CD4 CDKN1A CEBPB CFTR CHERP CKAP4 COPA CPT2 CYCS DERL1 DMD DSP EDEM1 EIF2AK1 EIF2AK2 EIF2AK3 EIF2S1 EIF4G1 ERGIC2 ERLIN1 ERMP1 FAF2 FKBP14 FOS G3BP1 G6PD GJA1 GPR37 HERPUD1 HSF1 HSP90AA1 HSPA4 HSPA9 ITPR1 KCNE1 KCNQ1 KDELR2 LMAN1 LMNA MAPK10 MBTPS2 MYOC NLRP3 NOTCH3 NOX4 P4HB PIEZO1 PKP2 PRKCD PSEN1 PSEN2 PTGS2 RAB1B RPS27A RTN1 RTN4 RYR2 SEC23IP SERPINH1 SLC2A1 SLC6A4 SOD1 SREBF2 STIP1 STX18 TAP1 TAP2 TFG TLR4 TMED10 TMEM33 TNF TOR1AIP2 TRIP11 TXN UBC UGGT2 VEGFA VWF
